Paper: PMC8873373
Gene lists read by software from the paper's tables and supplementary files (Rummagene). Names were converted to human gene symbols, whatever the organism studied; row order is not kept.

Column: Table_3.DOCX-0-Gene_symbol
Caption: of up-regulated genes and down-regulated genes separately, and the results were presented in the **Supplementary Materials**  Click here for additional data file
Genes (6): ITGB2, CCR5, TAC1, CRH, TLR2, SST

Column: Table_5.XLSX-Sheet4-Name_matched_to_query_motifs_in_JASPAR2018_CORE_non-redundant_Database
Caption: SP1, JUND, EGR1, E2F6, NR2F1, NR2C2, SOX10, and E2F4 were matched to these motifs (**Supplementary Table 5**)  Click here for additional data file
Genes (14): E2F4, TFAP2A, EGR1, GATA2, ELK4, MEF2A, JUND, E2F6, KLF5, NR2F1, SOX10, SP1, GATA3, NR2C2

Column: Table_2.XLSX-TableS4-PPI-node1
Caption: of the 159 overlapping DEGs has 142 nodes and 88 edges (Figure 4 and **Supplementary Table 2**)  Click here for additional data file
Genes (33): GNG13, SST, LAIR1, HSPA1A, CCNA2, SERPINC1, SPP1, C1QB, CCNB1, DRD4, RNASE13, CD163, MAG, ITGB2, ADORA3, CCR5, RNASE2, FCGR3A, MATN3, IL2RG, CRH, TLR2, C1QA, CCT6B, GPR132, C5AR1, FCGR2A, IRF7, VASP, TAC1, HMOX1, INSL3, C1QC

Column: Table_2.XLSX-TableS4-PPI-node2
Caption: of the 159 overlapping DEGs has 142 nodes and 88 edges (Figure 4 and **Supplementary Table 2**)  Click here for additional data file
Genes (38): H2AC6, RNASE3, C1QC, VGF, RNASE2, TBXA2R, LILRB1, MS4A6A, GNG13, LIN9, VSIG4, CDKN3, FCGR3A, SPP1, LAIR1, CCR5, OPN3, GPR132, ITGB2, C1QB, SST, TAC1, TLR2, DRD4, CD163, SERPINC1, WDTC1, HSPB1, HMOX1, TLR5, LILRB3, CCNB1, STAB1, INSL3, TAAR5, SIGLEC14, C5AR1, OPALIN

Column: Table_2.XLSX-TableS5-_DEGS-TF-The_hub_genes-transcription_factor_analysis_The_hub_genes_are_highlighted_in_red_inthe_label_columm_the_rest_are_transcription_factor
Caption: of the 159 overlapping DEGs has 142 nodes and 88 edges (Figure 4 and **Supplementary Table 2**)  Click here for additional data file
Genes (46): ELF5, TLR2, SPIB, ITGB2, KLF5, SST, BRCA1, FOXC1, STAT3, TFAP2A, SREBF2, CD163, GATA3, GNG13, TAC1, MAX, NR2F1, C1QA, FOXL1, FOXI1, NFKB1, YY1, JUND, SRF, HINFP, GATA2, POU2F2, ELK4, SOX10, NKX2-5, NFIC, FOXA1, TEAD1, CRH, PAX2, USF2, NR3C1, CREB1, TP63, C1QB, USF1, JUN, TFAP2C, E2F1, HNF4A, SOX17

Column: Table_1.XLSX-Table_S1-DEGs_from_frontal-GENE_SYMBOL
Caption: detected 128 upregulated and 183 downregulated genes in the frontal cortex (Figure 2A and **Supplementary Table 1**)  Click here for additional data file
Genes (274): HMOX1, CRYM, CARNS1, PRMT8, STARD9, HSD11B2, STAB1, COL13A1, PEG3, LRRC37A3, NRIP3, ADORA3, ELK1, RBMY1B, CHORDC1, PLLP, HAPLN1, ELF2, NUPR1, CCNB1, DYNC1I1, MATN3, IGF1R, PPEF1, KLHDC7B, MIA, DPYSL5, SNORC, PAPOLA, FMO1, TBATA, EGFL6, ZCCHC12, CCDC136, IRF7, MERTK, SLC35D2, BCL2A1, STAT4, ZWILCH, PNOC, PI3, WDTC1, SPOCK3, SECTM1, NAALADL2, C5AR1, TAC1, ASB16, PAH, OR11A1, MPO, SERPINC1, OR6C74, LIN9, CACNG1, SST, ZIM2, ARL17B, PBOV1, CCT6B, TNNI1, OPALIN, TMEM191C, KCNH2, H2AC6, ALLC, CABCOCO1, PYCR2, RCVRN, DOCK3, PCNX4, FOSL2, UBE2N, HS3ST3A1, FRMPD2, HSPA1A, AQP1, ZSCAN1, CASP2, HTR7, FOLH1, DIPK1C, EDN3, SSX3, BTN3A2, EDAR, CYP4F2, PSMD10, ITGAL, GSTZ1, FSD2, RNASE3, PRDM12, SLC16A3, RBM3, OLA1, PEX6, DIP2C, ARGLU1, C1QC, IL17B, LAT2, TAAR5, FLCN, TLR2, WIPF3, L2HGDH, BATF, KHDC3L, YBX3, CFAP263, KDM4D, MS4A6A, GCNA, SAP25, COL27A1, ZBED6, SPEM1, QPRT, SUN5, ACP7, FCGR3A, CITED1, MYRFL, MT1X, THAP3, GYPA, EFHB, TSNAX, PPME1, COL11A2, IRGC, SLAMF8, PCP4L1, BCL2L15, PIGC, PLAC8, OVCH1, BFSP1, CEMIP2, LILRB1, SUN3, CYP26A1, ASMT, C1QA, BNIPL, NPPC, TARP, RTP3, CDH23, SIGLEC14, REP15, CLC, C1QB, GPR132, CYP4F3, HSPB1, GK5, LAMB1, EIF4G3, TNFRSF25, KRABD1, GPR45, FAM178B, LARP6, OPN3, RBM14, SETD7, MYBPH, MAG, PTPRK, FAT2, TSACC, GUCA1B, AKAIN1, ADCYAP1, FCGR2C, OSCP1, RNASE2, PROP1, SPP1, NT5DC4, C6orf118, IL2RG, ALB, DOK3, DEPP1, KLC2, FCAMR, EBI3, CD163, ANKRD7, ITGB2, NKAPL, PLAAT5, CENPP, SLC10A4, TARBP1, VGF, LRRN4CL, DYDC2, SLC1A7, FOXC1, NKX2-3, VSIG4, DRD4, MAEL, CYB5R5, GLMP, SLC7A4, MATN2, VASP, SCIN, PSORS1C2, SNX31, KCTD13, FLT3, FCGR2A, PCK1, PRAMEF12, CCNA2, CDKN3, SCARA5, PCID2, GLDN, TLR5, FCGBP, NMU, LAIR1, OR51A7, RBM47, OGN, TSPAN10, EIF2A, PDLIM4, GBA3, ADRA1D, COLEC11, CHRDL2, CPXM1, RNASE13, OR4A16, LYRM9, LILRB3, BEX5, PNPLA7, C4A, PPP1R2, BTBD16, SLC5A3, TTN, TYRP1, INSL3, HDC, RET, C3orf80, DDIT4L, EFCAB3, ZNF850, VAX1, ROS1, GNG13, HMGCLL1, ELOVL1, TBXA2R, CRH, UROS, IGLL5, CHST6, HBA2, CCR5, SLC22A10, ACKR1

Column: Table_1.XLSX-Table_S2-DEGs_from_temporal-GENE_SYMBOL
Caption: detected 128 upregulated and 183 downregulated genes in the frontal cortex (Figure 2A and **Supplementary Table 1**)  Click here for additional data file
Genes (264): SNORC, HSD11B2, EFHB, LAT2, SCIN, ACOT4, PIGC, PLAAT5, SPACA6, HSPA6, FAM178B, PPEF1, FPGS, FOXC1, CD68, MAG, AIF1L, RNASET2, SNX31, SIGLEC14, C1QA, LIN9, TRAF3IP3, ACTG2, RARA, KHDC3L, COL11A2, TAAR5, FRMPD2, CCN5, IL18, LAMC3, FPGT-TNNI3K, MATN3, CPVL, ZNF843, CDKN3, SST, OR2W3, KCNH2, SAMSN1, NKX2-3, CYB5R5, PMM2, PARVG, PLCZ1, HBD, HBA2, TBATA, GSTZ1, MCEMP1, DDIT4L, SLC22A10, HSD17B8, GLP2R, ALOX5AP, ACP7, FCGR2A, CLDN4, SLAMF8, EVI2B, RPP30, FAS, FLCN, NOXA1, TSACC, LAIR1, MIA, VGF, SECTM1, CFD, ADORA3, IFI30, C1QB, SSX3, HPDL, CCR5, LYVE1, CCNB1, SCGB3A2, OPN3, CTAG1A, HPGDS, RNASE13, KDM4D, RASAL3, TAC1, KLC2, ADAMTS15, OR4A16, FPR3, PRKACB, CD14, FPR1, HSD17B6, TIPE2, STMN1, CCT6B, CDH23, MED24, STARD9, F13A1, CDNF, NEURL3, FCGBP, GPR132, WDTC1, PTPRC, COLEC11, C6orf118, VEGFA, PMFBP1, MS4A6A, RRH, KRTAP10-10, LCP1, ZSCAN1, OR6C74, RBM3, PEX11G, METTL22, KRABD1, RUNX1, DENND2D, LY96, TUBG2, RET, GAD2, IL10RA, KLHDC7B, INSL3, MAEL, MS4A4A, FCGR2C, TBXA2R, HSPA1A, LILRB3, MAFF, KCNE5, OR51D1, MYL5, ELOVL1, CCDC136, EBI3, IKZF1, GNG13, CFAP184, RCVRN, SYK, ALDH1A1, H2AC6, VASP, RNASE2, IL2RG, FLT3, CMKLR1, C15orf62, DOCK3, RBM14, AQP1, SLC16A3, RCC1, FIBIN, OR1A2, OPALIN, ARHGAP45, CYP17A1, HSPB1, VSIG4, ZIM2, FYB1, CDCP1, HLA-DQA1, LILRB1, LYRM9, CCL2, CCR1, ELF2, CARNS1, NFAM1, NKAPL, SLC35D2, MILR1, IRF7, ARMCX4, AUNIP, C1QC, CASQ1, STEAP3, ACKR1, SLC22A6, FGFR3, P4HA1, BATF, CHORDC1, CIRBP, GLMP, PEX6, HMOX1, FMO1, FCER1A, MATN2, PDLIM4, CD163, TASP1, SERPINC1, CHRDL2, OR11A1, C5AR1, SLC1A7, SASH3, SLC5A3, MYBPH, WNT3A, MS4A14, BFSP1, CARTPT, OPLAH, DRD4, CCNA2, TARP, PBOV1, POLR1C, NCF1, SLC7A7, PYCR2, BCL2L15, GYPA, P2RY6, PI3, OR10H2, TGFBI, COL8A2, THAP3, CYBB, ASB16, FGF22, SLC13A5, SUN3, FCGR3A, AK7, VAX1, SPOCK3, QPRT, STAB1, CRH, EFCAB3, CD33, ELAPOR1, RNASE3, TLR2, HES5, ITGB2, CFAP263, EIF2A, PAMR1, CD300A, MSR1, TRIM60, SPP1, YBX3, HSPA1B, PRODH, TLR5

Column: Table_1.XLSX-Table_S3-common_genes-Unnamed_0
Caption: detected 128 upregulated and 183 downregulated genes in the frontal cortex (Figure 2A and **Supplementary Table 1**)  Click here for additional data file
Genes (141): PEX6, OR11A1, LILRB1, EFCAB3, LYRM9, TBXA2R, CARNS1, CCT6B, CFAP263, PIGC, TAAR5, ELF2, MYBPH, HMOX1, HBA2, SLC35D2, LILRB3, RCVRN, SECTM1, C1QA, ACP7, EFHB, LIN9, LAIR1, SLC5A3, OR4A16, STARD9, IL2RG, PLAAT5, SNX31, FRMPD2, RNASE3, DRD4, FCGR3A, OPALIN, RNASE13, TLR2, FCGR2A, ELOVL1, TLR5, EIF2A, SST, GNG13, CDKN3, KDM4D, AQP1, THAP3, TSACC, YBX3, CHORDC1, KHDC3L, EBI3, ACKR1, WDTC1, SSX3, RBM3, RNASE2, C1QB, IRF7, TARP, PPEF1, MS4A6A, GLMP, FCGBP, INSL3, GPR132, SERPINC1, CYB5R5, LAT2, FMO1, SNORC, HSD11B2, SUN3, MATN3, CCNB1, HSPA1A, PBOV1, BATF, FLT3, GYPA, FCGR2C, CHRDL2, CRH, MAEL, KLHDC7B, OR6C74, SPOCK3, FLCN, H2AC6, STAB1, C6orf118, HSPB1, CDH23, TAC1, KCNH2, FAM178B, BCL2L15, NKAPL, COL11A2, ADORA3, SLC22A10, OPN3, MAG, VGF, C1QC, RBM14, MATN2, DDIT4L, DOCK3, KRABD1, PDLIM4, VASP, GSTZ1, KLC2, CCNA2, CCR5, ZIM2, VAX1, CCDC136, SPP1, ZSCAN1, PYCR2, FOXC1, VSIG4, MIA, QPRT, NKX2-3, CD163, SLC1A7, PI3, RET, SLAMF8, ASB16, SIGLEC14, ITGB2, COLEC11, SCIN, SLC16A3, C5AR1, TBATA, BFSP1

Column: Table_6.XLSX-Sheet1-Hub_genes
Caption: results of the microRNA binding sites of these hub genes were provided in the **Supplementary Table 6**  Click here for additional data file
Genes (9): GNG13, TLR2, C1QB, ITGB2, CD163, CRH, CCR5, TAC1, C1QA
